Paper: PMC7706248
Gene lists read by software from the paper's tables and supplementary files (Rummagene). Names were converted to human gene symbols, whatever the organism studied; row order is not kept.

Column: 12864_2020_Article_7240.nxml--Acc
Caption: three algorithms for the tested accession, and where the lowest VAF was greater than 0.**2**  CAPS and Sanger validation of variants in multiple single plants of an accessionD2E12H5F8F10F11
Genes (5): DIO2 F10 F11 F8 ELSPBP1
